Paper: PMC9953031
Gene lists read by software from the paper's tables and supplementary files (Rummagene). Names were converted to human gene symbols, whatever the organism studied; row order is not kept.

Column: biomolecules-13-00271.nxml--Antibody_Target
Caption: IRD-associated genes were then applied at recommended dilutions and incubated overnight at 4 °C (**Table 1**)  Antibodies used for Western blots and fIHC labeling of retinal sectionsABCA4CEP290CNGB1CRB1CTNNB1GSGUCY2ELRATMERTKOPN1MWRHORPE65RPGRTUBA1, Acetyl
Genes (11): ABCA4, CEP290, CNGB1, CRB1, CTNNB1, LRAT, MERTK, OPN1MW, RHO, RPE65, RPGR
